Paper: PMC12402277
Source: Rummagene, which extracts columns of genes from supplementary tables. Genes are given as human symbols even where the study used another organism, and not in the table's order.

Column: 41598_2025_Article_16520.nxml-Table_3-Components
Genes (6): F7, F5, F3, ATP5PF, F8, F2
